Paper: PMC9249983
Gene lists read by software from the paper's tables and supplementary files (Rummagene). Names were converted to human gene symbols, whatever the organism studied; row order is not kept.

Column: CAM4-11-2699.nxml--Genes
Caption: RANK, RANKL, and TNFRSF13B gene expression but not TNFRSF18 and OPG gene expression (Table **4**)  Multivariable‐adjusted associations between BMI change from ages 10 and 18 (continuous and categorical) to age at mammogram and plasma RANK pathway‐related genes expression profile in 372 postmenopausal women aPer 10 kg/m2 BMI increase, Diff% (95% CI) cRANKBMI change from age 10 to age at mammogram (kg/m2)BMI change from age 18 to age at mammogram (kg/m2)RANKLTNFRSF13BTNFRSF18OPG
Genes (5): TNFRSF11A, TNFRSF11B, TNFRSF13B, TNFRSF18, TNFSF11
